Source: Rummagene, which extracts columns of genes from supplementary tables. Genes are given as human symbols even where the study used another organism, and not in the table's order.

Genes (257): AAMP, ABCA5, ABCC5, ABHD3, ACACA, ACBD6, ACKR2, ACTR1B, ACVR1C, ADAMTS13, ADAMTS3, ADGRV1, AHR, ALDH1L2, AMOTL1, ANAPC1, ANKEF1, ANKH, ANKRD54, APEX1, APOA4, APOBR, ARHGAP18, ARMCX4, ATP1A1, ATP5F1B, ATP6V0A2, ATP9B, ATXN7L2, BAG5, BANF1, BAX, BICD2, BLNK, BMX, C1QTNF1, CABP1, CALHM3, CALN1, CATSPERZ, CC2D2B, CCDC121, CCDC157, CCDC186, CCDC66, CCNG2, CD22, CDC42EP2, CDH17, CDH7, CECR2, CEP57, CEP85L, CFAP206, CFAP20DC, CFTR, CHEK1, CHRDL2, CHRNA10, CIMAP1C, CKMT2, CLCN7, CLIP3, CMTM5, CNTN1, CNTN3, COL18A1, COL19A1, COQ6, CPED1, CRACR2A, CROCC2, CRYBG3, CTDSPL, CTRC, CUL1, CUL4A, CUL4B, CYTH1, DDB1, DDX20, DDX24, DHX32, DNAH3, DNAJC5G, DNPEP, DQX1, DYNLT4, EDC3, EGFR, ELP1, ENG, ERLIN1, ESPL1, ETV5, F13A1, FAM162A, FAT3, FBXO27, FMN1, FN3K, G3BP2, GAN, GANC, GCNT4, GLP2R, GPBP1L1, GRAMD4, GRB2, GRM1, HBS1L, HEPACAM, HIVEP3, HNRNPH2, HSPA8, HYDIN, IGF2BP2, INSR, IRAG2, ITGA8, IZUMO3, KCTD1, KCTD9, KEAP1, KIAA1958, KLHL29, KNCN, KY, LAMP3, LATS1, LEPROTL1, LINGO4, LMOD3, LONP2, LRR1, LRRC27, LRRC4, LRRC47, LRRC63, LRSAM1, LSM10, MCC, METTL21A, METTL6, MFNG, MICAL2, MIPEP, MOB3B, MYBPHL, MYF6, MYLK2, NAPG, NAT9, NAV1, NCAM1, NHLH1, NHLRC2, NTNG1, NUP214, OCRL, OGDHL, OR5C1, OSCP1, OTOGL, PACSIN3, PCCA, PCSK6, PDE6C, PDK1, PDZD2, PHKA2, PITPNM2, PLD3, POLR3F, POMC, PPHLN1, PRKG2, PRPF39, PRSS56, PSAT1, PSMD12, PUS7L, R3HDM1, RAB40B, RARS2, RASAL1, RASGRF1, RBBP9, RECQL, RGS2, RGS6, RGS8, RIPK4, RMND5A, RNF213, RNPS1, ROCK2, RSPH14, RWDD2A, RYR2, SCAF1, SCML4, SCN11A, SCN8A, SCRIB, SEC31A, SH3RF3, SKIL, SLC1A6, SLC22A6, SLC35C1, SLC39A4, SLC41A1, SLITRK5, SLK, SMYD1, SOWAHD, SPP2, SRBD1, SRD5A3, SRGAP3, SRRM2, STMP1, STPG1, STXBP4, SULT6B1, SUPT6H, TBC1D2, TCP11, TEX264, TFAP2A, THNSL1, TIE1, TMEM132A, TMEM143, TMEM229A, TOPAZ1, TP63, TRIM25, TRPA1, TTK, UBE4A, UBOX5, UNC5C, UNC5CL, USP38, VCPIP1, VWF, WDR25, XPA, ZBTB40, ZBTB49, ZIK1, ZNF420, ZNF500, ZNF526, ZSWIM2
Column: 12917_2024_4148_MOESM1_ESM.xlsx-Sheet1-Unnamed_1

Genes (560): AAAS, ABCA5, ABCC5, ABHD12, ABHD3, ACBD6, ACTR1B, ACTR3B, ADAMTS13, ADCY5, ADGRL2, AGAP3, AGO2, AHRR, AIFM2, ALAD, ALX1, AMOTL1, ANGPT1, ANKEF1, ANKMY1, ANKRD65, ANO9, APEX1, APOA4, ARAP3, ARCN1, ARFGEF1, ARHGAP10, ARHGAP24, ARHGAP39, ARHGEF26, ARMCX1, ARMCX4, ARR3, ASH2L, ATAD2, ATG2A, ATG4B, ATG4D, ATP1A1, ATP5F1A, ATP5F1B, ATP6V0A2, ATP6V1A, ATR, ATXN7L2, AUTS2, BAG5, BANF1, BCAS1, BCO1, BDNF, BICD2, BMX, C1QTNF1, CA5A, CABCOCO1, CABP1, CADPS2, CALHM3, CALML6, CALN1, CAMK2A, CASK, CATSPER3, CCAR2, CCDC121, CCDC186, CCDC66, CCDC71L, CCDC90B, CCNDBP1, CCNG2, CD22, CD2BP2, CDC42EP2, CDH17, CDKN2A, CECR2, CEP350, CEP55, CEP57, CEP85L, CEP89, CFAP126, CFAP206, CFAP20DC, CFAP92, CFB, CFTR, CGAS, CHEK1, CHN2, CILK1, CIMAP1C, CLCN7, CLEC2L, CLN5, CLSPN, CMPK2, CNMD, CNST, CNTN1, CNTN3, CNTNAP4, COBLL1, COL11A2, COL16A1, COL18A1, COL19A1, COX18, CPED1, CRACR2A, CRB2, CRISPLD1, CROCC2, CRYBG3, CSRNP2, CSTF1, CTNND1, CTRC, CTSZ, CUL4A, CUL4B, CUL7, CYFIP2, CYTH1, DCTPP1, DDB1, DDN, DDX19B, DDX20, DDX24, DHDDS, DHX32, DICER1, DIP2C, DLG5, DNAH3, DNAJC5G, DNPEP, DYNLT4, ECE1, EDC3, EFL1, EGFR, EIF4ENIF1, ELMOD2, ELSPBP1, EMC1, EMC7, ENG, ENO4, ENPP3, EPB41, EPHB4, ETV5, EVI2A, F2R, FAM151B, FAM162A, FAM217A, FAM246B, FAN1, FANCC, FARP2, FAT3, FBXL17, FBXO45, FEM1A, FIS1, FMN1, FOXC2, FRMD8, FZD8, G3BP2, GART, GATAD2A, GCNT4, GHR, GLP2R, GLRA2, GNG2, GNG5, GOLGA2, GOLGA3, GON7, GPAA1, GPATCH4, GPBP1L1, GPC4, GPI, GPR149, GPR158, GPT2, GRAMD2B, GRAMD4, GRB2, GRM1, GRM3, GTPBP1, HAUS4, HAUS5, HBS1L, HDAC6, HECA, HECTD1, HERC2, HES5, HEXD, HIRA, HLF, HNRNPH2, HSBP1L1, HSD3B7, HSP90B1, HSPA8, HTR1A, HYOU1, IDO1, IL6R, ING5, INSYN2B, INTS2, INTS6L, IPO7, IQSEC1, ISCA1, ITGA2B, ITGA8, ITPR1, IZUMO3, JADE2, JAK2, KCNC2, KCNIP4, KCTD1, KDM7A, KIAA0319L, KIAA1958, KIF2A, KIF5A, KIF5C, KIF6, KLHL29, KPNA3, KRT77, LAMP3, LAMTOR4, LATS1, LBHD1, LCOR, LCT, LEPROTL1, LIMK2, LIN7C, LINGO4, LMNB2, LONP1, LONP2, LPIN1, LRFN4, LRFN5, LRPPRC, LRR1, LRRC27, LRRC4, LRRC47, LRSAM1, LRWD1, LTA4H, LYLDT1, LZTS1, MAMSTR, MAOB, MAP3K11, MARK2, MBIP, MCC, MEF2A, MEIS1, METRN, METTL2A, METTL3, METTL6, MFHAS1, MFN1, MFNG, MFSD6L, MICAL2, MIPEP, MROH5, MRPL47, MRPS14, MSANTD2, MSH2, MTCL3, MTMR1, MUL1, MVB12B, MYEF2, MYH3, MYLK2, MYZAP, NAIF1, NAT9, NAV1, NCAM1, NCOR2, NDST3, NDUFS7, NECTIN1, NFATC1, NFATC3, NHLH1, NHS, NID1, NKAPD1, NPAS2, NR1D2, NR1I3, NTNG1, NUDT21, NUGGC, NUP160, NUP214, OCRL, OGDHL, OPA1, OPTC, OR5C1, OTOGL, OXER1, PAPSS2, PC, PCDHB6, PCDHGA4, PCM1, PDE10A, PDE4D, PDZD2, PEAK1, PGS1, PHB1, PHKA2, PHOX2A, PI4KA, PIGB, PIGT, PITPNM1, PITPNM2, PKHD1, PKIB, PKN1, PLB1, PLCB1, PLD3, PLD6, PLEC, PLEKHM1, PLK2, PMS2, POM121L2, POMGNT2, PPAT, PPIP5K1, PPP1R9B, PPP4R1, PPP6C, PRKCZ, PRMT6, PRP4K, PRSS56, PRUNE2, PSAT1, PSME3IP1, PTPN12, PUS7L, PWWP3A, PXT1, RABEP1, RASAL3, RBBP9, RECQL5, REPS2, RGS6, RGS8, RHBDL2, RIMS2, RIOK2, RIPK4, RMND5A, RNF186, RNPS1, ROCK2, RPA3, RPL10A, RPS6KB1, RSPH9, RUNX3, RWDD2A, RYR2, SCAND3, SCAPER, SCFD1, SCML4, SCN11A, SCN7A, SCN8A, SCRIB, SEC31A, SENP7, SEPTIN7, SERPINA12, SESTD1, SF3B1, SFN, SFSWAP, SFXN5, SGMS2, SGO2, SH2B2, SH3BP2, SH3RF3, SHE, SHROOM3, SIN3A, SKIL, SLC10A4, SLC12A9, SLC19A1, SLC22A6, SLC24A3, SLC25A10, SLC26A8, SLC35C1, SLC35F3, SLC39A4, SLC41A1, SLC4A11, SLIT3, SLITRK5, SMG8, SMOC1, SMYD1, SNAPC4, SNTN, SNX25, SNX30, SOHLH2, SOWAHB, SOWAHD, SOX5, SPDEF, SPIN1, SPP2, SPRED2, SPSB4, SPTB, SRBD1, SRCIN1, SRD5A3, SRPK3, SS18L2, ST14, STAT1, STPG1, SUPT6H, SVOP, SYCP2L, SYT16, SYTL2, TAF4B, TAF6, TASOR2, TATDN2, TBC1D2, TBC1D30, TBC1D32, TBX18, TBX2, TCP11, TCP11L1, TDRD12, TENM2, TGFBR2, THNSL2, THSD7A, TJP2, TLCD3B, TMC1, TMED2, TMEM132A, TMEM143, TMEM255B, TMPRSS6, TMTC1, TNFRSF18, TNS3, TOPAZ1, TP63, TPD52L2, TPO, TPRA1, TRAK2, TRIM41, TRPA1, TTC12, TTC29, TTC5, TTC6, TTN, TUBB3, TUT1, UBA2, UBE2L3, UBE2N, UBE4A, UBOX5, ULK1, UNC5B, UNC5C, UNC5CL, USP47, UTP6, VEPH1, VKORC1, VWF, WDR13, WDR25, WFDC2, WFS1, XPA, YAF2, YKT6, YLPM1, ZAN, ZBTB40, ZBTB5, ZCCHC7, ZCCHC9, ZCRB1, ZFR, ZNF132, ZNF217, ZNF26, ZNF324, ZNF34, ZNF35, ZNF394, ZNF420, ZNF500, ZNF526, ZNF584, ZNF598, ZNF646, ZNF774, ZSWIM2, ZYG11B
Column: 12917_2024_4148_MOESM2_ESM.xlsx-Sheet1-Unnamed_1

Genes (160): ABCA5, ABCC5, ABHD3, ACBD6, ACTR1B, ADAMTS13, AMOTL1, ANKEF1, APEX1, APOA4, ARMCX4, ATP1A1, ATP5F1B, ATP6V0A2, ATXN7L2, BAG5, BANF1, BICD2, BMX, C1QTNF1, CABP1, CALHM3, CALN1, CCDC121, CCDC186, CCDC66, CCNG2, CD22, CDC42EP2, CDH17, CECR2, CEP57, CEP85L, CFAP206, CFAP20DC, CFTR, CHEK1, CIMAP1C, CLCN7, CNTN1, CNTN3, COL18A1, COL19A1, CPED1, CRACR2A, CROCC2, CRYBG3, CTRC, CUL4A, CUL4B, CYTH1, DDB1, DDX20, DDX24, DHX32, DNAH3, DNAJC5G, DNPEP, DYNLT4, EDC3, EGFR, ENG, ETV5, FAM162A, FAT3, FMN1, G3BP2, GCNT4, GLP2R, GPBP1L1, GRAMD4, GRB2, HBS1L, HNRNPH2, HSPA8, ITGA8, IZUMO3, KCTD1, KIAA1958, KLHL29, LAMP3, LATS1, LEPROTL1, LINGO4, LONP2, LRR1, LRRC27, LRRC4, LRRC47, LRSAM1, MCC, METTL6, MFNG, MICAL2, MIPEP, MYLK2, NAT9, NAV1, NCAM1, NHLH1, NTNG1, NUP214, OCRL, OGDHL, OR5C1, OTOGL, PDZD2, PHKA2, PITPNM2, PLD3, PRSS56, PSAT1, PUS7L, RBBP9, RGS6, RGS8, RIPK4, RMND5A, RNPS1, ROCK2, RWDD2A, RYR2, SCML4, SCN11A, SCN8A, SCRIB, SEC31A, SH3RF3, SKIL, SLC22A6, SLC35C1, SLC39A4, SLC41A1, SLITRK5, SMYD1, SOWAHD, SPP2, SRBD1, SRD5A3, STPG1, SUPT6H, TBC1D2, TCP11, TMEM132A, TMEM143, TOPAZ1, TP63, TRPA1, UBE4A, UBOX5, UNC5C, UNC5CL, VWF, WDR25, XPA, ZBTB40, ZNF420, ZNF500, ZNF526, ZSWIM2
Column: 12917_2024_4148_MOESM3_ESM.xlsx-Sheet1-Unnamed_1

Paper: PMC11218297
